Paper: PMC12485584
Gene lists read by software from the paper's tables and supplementary files (Rummagene). Names were converted to human gene symbols, whatever the organism studied; row order is not kept.

Column: MDS-40-1836-s010.docx-1-Gene
Genes (7): ELOVL1, ELOVL2, ELOVL3, ELOVL4, ELOVL5, ELOVL6, GAPDH
